Paper: PMC5333466
Gene lists read by software from the paper's tables and supplementary files (Rummagene). Names were converted to human gene symbols, whatever the organism studied; row order is not kept.

Column: 12885_2017_Article_3100.nxml--Symbol_of_predicted_target
Caption: The binary comparison between parental and D8 and parental and D**1**  List of predicted transcription factors (TFs) associated with docetaxel-resistanceNFKB2SRFTR2TR4NR1H2BRN5PPAR_RXRERNFE2L2
Genes (6): NFE2L2 NFKB2 NR1H2 NR2C2 POU6F1 SRF
